Paper: PMC7923504
Source: Rummagene, which extracts columns of genes from supplementary tables. Genes are given as human symbols even where the study used another organism, and not in the table's order.

Column: 12883_2021_2093_MOESM1_ESM.docx-0-Gene
Caption: and intelligence. Similar symptoms were also found on her younger brother (II-3, Supplementary Fig. **S1**)  Additional file 1
Genes (15): ARHGEF11 CUBN DHRS7B DNAH11 DUOX2 FGF2 GDAP1 LRRK2 MPDZ PCDHGB7 SDK1 TIGD7 USP8 WDFY4 XIRP2
